Paper: PMC8881602
Gene lists read by software from the paper's tables and supplementary files (Rummagene). Names were converted to human gene symbols, whatever the organism studied; row order is not kept.

Column: 41598_2022_7179_MOESM2_ESM.xlsx-BioGrid-Protein_Name
Caption: out of 69 total. These 15 proteins, while detected, were not significantly enriched (Table **S1**)  Supplementary Table S1
Genes (67): ABI1, ABI3, ACTB, ACTBL2, ADIPOQ, AGAP2, AIMP1, BRME1, C1orf116, CDC16, CENPQ, CEP44, CEP72, CIT, CNBP, COLEC12, CSPP1, DBN1, DBNL, EEF1A2, EMILIN1, FAM9A, FBXO28, FRYL, GRAMD2B, GRM1, GRM5, HOMER1, HOMER2, HOMER3, IFT20, IFT57, KDM4C, KIF2B, KIF5B, KIF5C, MATN2, MED4, MIS18A, NHLRC2, NUP54, PATJ, PIAS2, PRKN, PRNP, RAD54L2, RASAL3, RNF41, RYR1, RYR2, SHANK2, SNW1, SPTBN4, STXBP4, SYCE2, SYCE3, TCP10L, TP53BP2, TPM1, TRAF5, TRPC1, TRPC5, TXNIP, VIRMA, YAP1, ZMYM5, ZUP1
